Paper: PMC11134253
Source: Rummagene, which extracts columns of genes from supplementary tables. Genes are given as human symbols even where the study used another organism, and not in the table's order.

Column: NA-006-D4NA00006D-s001.pdf-11-C4A
Genes (6): C12orf57, C3, C4A, C9, PLAC8, SUPT20H
